Paper: PMC6715338
Source: Rummagene, which extracts columns of genes from supplementary tables. Genes are given as human symbols even where the study used another organism, and not in the table's order.

Column: molce-42-569.nxml--Subfamily
Caption: or alterations in expression of TRP channels may induce the development of metabolic syndrome (**Table 2**)  Involvement of TRP channels in each metabolic syndromeTRPV1TRPV2TRPV3TRPV4TRPML1 & TRPML2TRPM2TRPM3TRPM4TRPM5TRPM6TRPM8TRPA1
Genes (10): TRPV4, TRPM2, TRPM5, TRPM8, TRPV2, TRPA1, MCOLN2, TRPV3, TRPM4, TRPV1

Column: molce-42-569.nxml--Receptor
Genes (11): TRPV4, TRPA1, TRPV2, TRPM3, TRPM2, TRPV3, TRPM4, TRPV1, TRPM6, TRPM5, TRPM8
